Paper: PMC9446764
Gene lists read by software from the paper's tables and supplementary files (Rummagene). Names were converted to human gene symbols, whatever the organism studied; row order is not kept.

Column: 12903_2022_Article_2410.nxml--Gene
Caption: entire gingival mucosa and the left half hard palate, multiple teeth were lost (Fig. **1**)  Gene mutations detected by next-generation sequencing at the tissue wax of the patientTET2BRAFSRSF2NRASMAP2K4MPLDDX41MSH3
Genes (8): TET2, MSH3, DDX41, NRAS, MPL, BRAF, SRSF2, MAP2K4
